Paper: PMC12571173
Gene lists read by software from the paper's tables and supplementary files (Rummagene). Names were converted to human gene symbols, whatever the organism studied; row order is not kept.

Column: ijbms-28-1575.nxml-Table_2-Gene_name
Genes (5): IDO1, IL10, IL6, KRAS, VEGFA
